Gene lists read by software from the paper's tables and supplementary files (Rummagene). Names were converted to human gene symbols, whatever the organism studied; row order is not kept.

Genes (12): EGFR, CXCL8, KRT5, GAPDH, NUCLEOLIN, SCGB1A1, FOXJ1, IGF1R, SOX2, IL6, SOX9, MUC5AC
Column: scdxxbyxb-56-2-411.nxml-表_1-Gene

Paper: PMC12207021
